Paper: PMC7322730
Gene lists read by software from the paper's tables and supplementary files (Rummagene). Names were converted to human gene symbols, whatever the organism studied; row order is not kept.

Column: v1.xml-Table_1-Antibody
Genes (21): KLRC2, GZMB, CD14, LAMP1, HLA-G, LILRB2, NCR3, KIR2DS1, PTPRC, HLA-C, KLRC1, KIR2DL4, LILRB1, KLRK1, CD226, B3GAT1, KLRD1, KIR2DL1, GNLY, HLA-E, NCAM1
